Gene lists read by software from the paper's tables and supplementary files (Rummagene). Names were converted to human gene symbols, whatever the organism studied; row order is not kept.

Genes (8): RPS20, RPS21, RPS19, RPS16, RPS17, RPS15, RPS18, PSMD1
Column: JOPH2014-585792.nxml--Subject
Caption: and 0.8% of the correctives were to the distractor in the adaptation phase, respectively (**Table 2**)  Corrective saccades in Experiment 2. The percentage of adaptation trials with corrective saccades for the salient distractor and non salient distractor condition, respectively, and the percentage of those that were in the direction of the distractor and that landed nearer the distractor compared to the saccade targetTrials with corrective (%)S1S2S15S16S17S18S19S20S21S22MeanMedian

Paper: PMC4021686
